Paper: PMC11401192
Gene lists read by software from the paper's tables and supplementary files (Rummagene). Names were converted to human gene symbols, whatever the organism studied; row order is not kept.

Column: mmc2.xlsx-S1-Unnamed_6
Genes (24): BUB1, ZNF92, HDAC4, CREBBP, GABRD, NPHP1, EHMT1, PMP22, DLG1, EXT2, ZMYM5, RCC1L, FGF12, NRXN1, SHANK3, NF1, CDH13, DMRT1, CHRNA7, PAFAH1B1, SIM1, CRYL1, YWHAE, VPS13B
